Paper: PMC12395695
Source: Rummagene, which extracts columns of genes from supplementary tables. Genes are given as human symbols even where the study used another organism, and not in the table's order.

Column: 40246_2025_792_MOESM2_ESM.xlsx-Table_S1-Table_S1_Identification_of_gene_mutations_in_MDS_and_AML_through_targeted_NGS
Genes (71): ABL1, ANKRD26, ASXL1, ATG2B, BCOR, BCORL1, BRAF, CALR, CBL, CCND2, CDKN2A, CEBPA, CREBBP, CRLF2, CSF3R, CUX1, DDX41, DNMT3A, EP300, ETV6, EZH2, FLT3, GATA2, GNAS, IDH1, IDH2, IKZF1, JAK1, JAK2, JAK3, KIT, KMT2A, KRAS, MBD4, MECOM, MPL, NF1, NOTCH1, NPM1, NRAS, NT5C2, PAX5, PDGFRA, PHF6, PIGA, PPM1D, PTEN, PTPN11, RAD21, RUNX1, SAMD9, SAMD9L, SETBP1, SETD2, SF1, SF3B1, SH2B3, SMC1A, SMC3, SRP72, SRSF2, STAG2, STAT3, STAT5B, TERT, TET2, TP53, U2AF1, WT1, ZBTB7A, ZRSR2

Column: 40246_2025_792_MOESM2_ESM.xlsx-Table_S3-Table_S3_Survival_and_treatment_outcome_analysis_of_TP53_mutations_and_other_common_gene_variants_n_30
Genes (8): ASXL1, CEBPA, DNMT3A, NRAS, RUNX1, TET2, TP53, U2AF1

Column: 40246_2025_792_MOESM2_ESM.xlsx-Table_S5-Table_S5_Identification_of_coexistent_gene_mutations_associated_with_prognosis
Genes (24): ASXL1, BCOR, CALR, CBL, CEBPA, CSF3R, CUX1, DNMT3A, ETV6, EZH2, IKZF1, JAK2, KMT2A, MBD4, MECOM, PHF6, PTPN11, RUNX1, SAMD9, SAMD9L, SH2B3, SRSF2, TET2, U2AF1
